Gene lists read by software from the paper's tables and supplementary files (Rummagene). Names were converted to human gene symbols, whatever the organism studied; row order is not kept.

Genes (29): COL4A6 TACC2 RIMS4 TLN1 SDHAF1 COL15A1 DST LAMB2 ADH5 DIAPH3 COL4A4 CNTRL DCHS1 CNOT1 EXOC2 LCK AGR2 DOCK4 VWF EHBP1 SPACA3 COL6A1 TRPM1 AKAP13 MAGI2 AKAP6 C3 TET1 FSD1L
Column: v1.xml-Table_1-Protein

Genes (28): COL11A1 COPS3 SPATA7 SH3PXD2B KMT2C KMT2A ZNF285 INSM2 PRKCSH SCML2 MTUS2 EPPK1 ZNF512B CSPP1 SRRM2 AKAP6 COL4A3 ELAVL3 TOGARAM1 MKI67 NAA35 NYAP2 HOXC4 RNF20 NUCB1 TPSG1 CSMD2 SALL1
Column: v1.xml-Table_1-Protein_1

Paper: PMC7523706
